Source: Rummagene, which extracts columns of genes from supplementary tables. Genes are given as human symbols even where the study used another organism, and not in the table's order.

Genes (38): AMFR, AP3S2, CBX5, CCDC9, CDC25C, CEP170B, CHEK2, CKS1B, CLCN5, DNTTIP2, ERBB3, ERN1, FAM50A, FBL, GNG12, GNG5, GRIK2, IQCK, KANK1, KIFC1, KYAT3, LAGE3, LIN37, LITAF, LSM2, LY6H, NAGPA, NVL, PKD2, PTP4A2, PTPA, PTPRJ, SASH1, SLC22A5, TBC1D31, TPM2, WWTR1, ZNF652
Column: fphar-09-00481.nxml--Gene_symbol
Caption: and the other half were inversely correlated to the log10IC50 values for BetA (Table **2**)  Correlation of constitutive mRNA expression of genes identified by COMPARE analysis with log10IC50 values for BetA of the NCI tumor cell linesCHEK2CDC25CFBLNVLTPM2CCDC9LIN37ADAM3AKIFC1LSM2FAM50ADNTTIP2LAGE3WDR67CBX5PTP4A2LY6HCKS1BGNG5CCBL2IQCKLITAFGNG12AP3S2GRIK2CEP170BPPP2R4PTPRJPKD2ZNF652AMFRERN1SASH1CLCN5NAGPAERBB3WWTR1KANK1SLC22A5

Paper: PMC5962668
